Source: Rummagene, which extracts columns of genes from supplementary tables. Genes are given as human symbols even where the study used another organism, and not in the table's order.

Genes (10): TRPC6 TRPV1 TRPV2 TRPV4 TRPM8 MCOLN1 TRPM4 TRPM7 TRPC3 TRPC5
Column: fcell-08-582975.nxml--TRP_Channel
Caption: et al., 2018; Zhao et al., 2018 increase the activity of several Rho GTPases (**Table 3**)  Rho GTPases regulated by TRP channelsTRPC3TRPC5TRPC6TRPV1TRPV2TRPV4TRPM4TRPM7TRPM8TRPML1

Paper: PMC7683514
